Paper: PMC3560219
Gene lists read by software from the paper's tables and supplementary files (Rummagene). Names were converted to human gene symbols, whatever the organism studied; row order is not kept.

Column: 1471-2164-13-651.nxml--Gene
Caption: NCBI database and are summarized with the assigned accession numbers in Table 2. At **3**  Differential expression of ER-stress related unigenes in NNV infected GK cells at 6 and 33 hours post-infectionCHOPPERKATF6BiPXBP1GADD34
Genes (5): ATF6, XBP1, PPP1R15A, DDIT3, EIF2AK3
